Paper: PMC5678797
Source: Rummagene, which extracts columns of genes from supplementary tables. Genes are given as human symbols even where the study used another organism, and not in the table's order.

Column: 12885_2017_3751_MOESM9_ESM.xlsx-Arkusz1-Target_gene
Caption: and the list of microRNAs, which regulate their expression, are included in Additional file **9**  Predicted targets for microRNAs deregulated in metastatic canine mammary cancer. (XLSX 21 kb)
Genes (57): APPL1, BCLAF1, BUB3, CCNE1, CDC27, CDC37, CDC6, CEP57, CETN3, CKAP2, CRLF3, EIF2B2, ERBIN, ESCO2, FASTKD3, FBXO5, FKBP3, GADD45B, GOSR2, GTF2H3, HSPD1, IL10RB, IRF1, ITGA4, KATNA1, LBR, MYBL2, NSD3, PARD3B, PDCD10, PEX13, PIK3CB, PIK3R1, PRC1, PRKAA1, RAD21, RANBP1, RASSF4, RB1CC1, RNF139, RNF6, SASS6, SFXN1, SKIL, SLC26A6, SLTM, SMC1A, SON, SPIN1, STK4, STRBP, SUGT1, TGM2, TTK, YEATS4, YWHAG, YWHAQ

Column: 12885_2017_3751_MOESM2_ESM.xlsx-Arkusz1-Gene
Caption: validation of predicted targets for microRNAs deregulated in metastatic canine mammary cancer: CDC6, CCNE1, MYBL**2**  Primers’ sequences for selected targets of microRNAs deregulated in canine mammary cancer. (XLSX 46 kb)
Genes (17): ACTB, BUB3, CCNE1, CDC27, CDC37, CDC6, EEF2, ERBIN, HPRT1, MYBL2, PDCD10, PRC1, SKIL, SON, SPIN1, STK4, TTK

Column: 12885_2017_Article_3751.nxml--Gene
Caption: miR-181a and miR-374a in the dogs’ mammary cancer. The results are included in Table **5**  Predicted targets for microRNAs differently deregulated in canine mammary cancer from human breast cancercfa-miR-29acfa-miR-181aBCLAF1PRKAA1YWHAGESCO2LBRcfa-miR-374aBUB3RAD21SKIN
Genes (14): BUB3, CCNE1, CDC27, CDC37, CDC6, ERBIN, MYBL2, PDCD10, PRC1, SKIL, SON, SPIN1, STK4, TTK

Column: 12885_2017_Article_3751.nxml--Target_genes
Genes (8): ANXA1, ATM, CCNE1, ERBB3, KRAS, MTDH, PTEN, SLC7A11

Column: 12885_2017_Article_3751.nxml--microRNA
Genes (7): BCLAF1, BUB3, ESCO2, LBR, PRKAA1, RAD21, YWHAG
